Gene lists read by software from the paper's tables and supplementary files (Rummagene). Names were converted to human gene symbols, whatever the organism studied; row order is not kept.

Genes (622): EPO, CNOT12, GPLD1, RGS7, SIRPB2, PRKCB, CHAD, CXCL12, SLC10A4, ETV7, TRIM74, H1-1, MRGPRX2, TMEFF1, CBX2, BNIPL, MBD3, TIMM10B, CCL7, P2RX7, CORIN, GSC2, BTG3, PODN, ANGPT1, SIRPD, S100A16, ADRA1D, MAB21L1, HCAR3, FABP3, TRAK1, ADIPOQ, TNFRSF1B, SSTR5, PROCA1, PAX7, TNFRSF10D, CD8A, EMILIN2, HTR3D, MBNL1, AHSG, DNM3, TDRD5, CPD, TAMALIN, FBLN2, CDH26, KLK10, PROK1, BNC1, RASSF1, ACTL6B, GATA2, SYDE1, KRT4, ERG, OR7C1, KSR1, IL22RA1, SH3TC2, ABCG1, FOXJ1, KCNK12, STON2, IL1B, TNFSF13B, COL1A2, MS4A1, PLA2G2A, HENMT1, BOK, KRT1, PI15, TPM3, AOC3, AKR7A3, FGF6, PLEKHF1, RAB5IF, SERPINB12, DAPK3, CRP, ZNF48, CTSA, NR2E1, KCNQ1, CRYGC, PPP1R2, HAAO, DAW1, KISS1, SIX6, SPRR2D, NMNAT3, GAS7, FOXL2, SIGLEC9, HAMP, PYY, DNAH5, RASGRF2, CD34, LUC7L, TM6SF1, MGST1, COL2A1, PRRT1, CD93, ALDH1A3, PIPOX, CYB5R2, TCAP, GYS2, BRS3, P2RY11, ZNF445, POU3F3, ISL2, PIK3C2A, ATP6V1B1, LRFN3, STAT5A, TMEM74, CD79B, SERPINB9, TRAF1, PRB4, HTRA3, PXDC1, HTR7, EPHX1, EPSTI1, AMY2A, SLC6A6, CCT6A, CDX2, GJA10, NKX6-2, SOX21, DIO1, TNFSF8, SCOC, HDAC9, CALY, NTF3, BTG4, NEFM, CALN1, NPY, IAPP, CD244, SIPA1, REEP6, EGR2, RFLNA, GCSAM, CNTN2, GPR55, CPNE8, CCN5, AIM2, PHKG1, CTPS1, PPP1R17, SLC25A10, HSD17B14, CCR1, PRKD1, MOXD1, GYPC, STAR, PIGR, IL20RA, ADCY4, CCND1, HAND2, SHC3, FAM222A, MTHFR, HOXA7, SNN, CLDN14, ASB16, APOBEC4, MYT1, PTGS2, TLR9, CDK14, POU4F3, ONECUT2, MAT1A, SLC2A5, FAM89A, ZHX3, TMEM71, DAPK1, NCOR2, USP4, GPR27, KCTD14, TPO, CST4, TANK, FAM131A, NOL10, ITGAL, CYTL1, MRPS21, PDCD1LG2, SFRP1, INPP5J, ST6GAL1, DMP1, CAPN9, MARCO, WFDC6, RFFL, THPO, TBX19, MT1A, CCL8, TNXB, FLRT2, PROK2, CAVIN2, PDE4C, ZNF572, POU4F1, ATP8B1, TFF1, SLAMF8, HYAL4, GFI1, MAPK1, RAD23A, KCNIP1, SLC6A15, STC2, BBLN, PLD5, KLF3, ARHGAP25, CXCR2, CD8B, DEFB132, FBN1, LMLN, PSMB8, FOXD3, DNAJC6, MAP4K1, ADA, OR5V1, ISL1, SCNN1A, LEFTY1, CHRNE, TNFRSF10A, ADCY8, IGFBP7, IHH, GRAP, PGLYRP3, SERPINA5, VHL, NAV1, SLC28A1, COL11A2, DMRT2, MISP, ALX4, ICAM2, BSCL2, TNFAIP8, RIMBP2, OR7C2, CPT1C, CASP1, TRIP10, SPP2, CROT, CD1A, LIMD2, TFPI, EFNA3, HOXD8, ENPP2, IMP4, CDK3, EPB41L1, SARM1, ECM1, RCN3, CYP2E1, SSUH2, PRKAR2B, IRAK3, PATE2, CPLX2, RASSF2, IL20, POPDC1, KL, PITPNM2, IL23A, TNS1, IGFALS, L2HGDH, SLC39A2, AQP5, GPR15, HEXIM1, INS, ATP4B, MCEMP1, PTPN22, GSTM2, SP140, MCM5, UAP1L1, PPIE, CPA3, GPD2, TMC8, S100A2, RECK, SLC26A5, FUT5, PTH2R, ZNF671, CCL5, DOK5, SYN2, CA5B, NOX3, FBN2, CST9L, TINAGL1, NAGS, CCNA1, ADORA1, RTP3, LRRC34, CPT1A, VGLL2, FETUB, HBQ1, OR1F1, AHSP, CCL11, CYTIP, CSAG2, IRAG2, LY75, TBX21, TBX6, RUNX3, TMEM171, CAVIN3, C1QTNF6, ETS1, DDAH2, PSPN, CAMK1G, TLR1, TNFSF18, TAS2R13, TFF3, HDAC3, ANXA13, ABCG5, LSP1, SLC9C2, DKK1, FCRL4, JOSD2, FGF19, KAT6B, LCT, SYCP2, TNFSF11, ACOT8, PAPSS1, FCRL5, CDKN2B, F2RL3, CEBPG, GABBR2, STS, SLC13A5, CNTN4, LPL, CCKAR, TGFB3, GRIN3A, CLCA1, SERPINA12, LILRB5, HOXD11, RBP1, EIF5A2, NRN1, SCARA3, ABCA8, SLC22A3, TMC6, NKX3-2, MUC1, RORC, KIF12, CD28, POU2F2, COG2, TAP1, CCND2, LIME1, GPC2, SERPINB13, KLF14, RRM2, SPATA6L, LAMA2, SFRP2, ZNF454, CRB1, CDH12, DPP4, KRTDAP, C1QTNF5, NEK6, CHST4, HOXA13, SEMA3B, SLC44A4, KCNJ5, CLEC4C, C1orf87, CEBPE, EDNRB, MYBL2, RELB, SCN3B, GRB10, CORO6, FLG, SH2D2A, POMC, SLC9A3, SLPI, PCED1B, TRIM15, IZUMO1, MBTD1, SRARP, SCNM1, SPOCK2, UCHL1, RUNX1, SCN7A, SOCS1, ANKRD9, RCHY1, SLC2A10, TMEM204, TXNRD2, TAL2, LDHD, IGF2BP1, TLCD3B, CBLC, PDGFRB, SEMA6B, RWDD2B, FABP5, PALM2AKAP2, KCNH4, ST6GALNAC3, TMEM43, DLEC1, GRIA1, UROS, SYNC, SFRP4, DYRK3, NINJ2, SYN3, IL12RB2, GUCY2D, CFB, HRG, CASP8, SLC24A2, HPX, FGF5, CPXM2, C7orf33, ZNF660, GLIPR1, ASRGL1, GLRX, CATSPER1, H4C13, DNALI1, ERBB3, LAIR1, IL17B, PLXNB1, HBE1, FLI1, ANGPT2, GPR132, FRK, STXBP2, TP73, THRSP, ACOT12, HOXA11, C2orf66, CDKL2, MEP1A, WNT2, RGL3, VWC2, MCHR1, COL14A1, HHIPL1, IL18BP, CCDC80, CTSE, OR7A5, PKIA, SGPP2, NIBAN1, ASAH2, LAMA3, PEPD, CHI3L1, CHST2, MAGEA1, KIAA1191, SCARA5, TAAR6, ITIH4, NFAM1, BCAN, RASGRP3, TMEM116, LHX1, IL21R, KRT6C, IL1RN, SLMAP, XDH, CYBC1, DLX5, CYB5R1, LCK, MOGAT2, MORC1, DMBT1, THY1, CARD8, MMP2, CD5L, TLX3, CPM, HCLS1, NFKBIB, HSD17B1, GATA4, GPM6B, UTF1, TRIM58, CR1, BPIFB2, PNLIPRP1, TOB1, GNE, MAPK4, CST7, STAC2, CLIP4, GRIK5, FADS2, SRI, KCNA2, CD1E, GPR32, SLC5A12, AGR3, CLEC14A, TP53I3, KCNS2, SSH3, CUBN, NKX6-1, TMEM207, RPH3AL, PCDHB12, SPINK2, PRSS1, SLC35F3, AZGP1, HYI, PRAP1, ATP6V0C, PLAT, FBXO39, CHODL, MFNG, KCNN3, PDPN, GREM1, ZNF80, MTARC1, GJB6, PLGLB2, INA, OLFM2, CASP2
Column: emmm0003-0726-SD6.xls-I_vs_II-SYMBOL
Caption: and a ‘validation set’ of 125 samples (8 normal and 117 IDCs; Fig 1A; **Tables SI, SII and SXV**)

Genes (69): SSUH2, STON2, FOXG1, PLA2G2A, ZNF445, IL1B, PODN, IL1A, GPLD1, SCOC, FUT5, IL23A, SRARP, SPP2, TNFRSF1B, TLCD3B, DNM3, TFF1, TLX3, SLC2A10, TNFSF18, TNS1, PTPRO, DNAH5, SPDEF, PRKCB, P2RX7, EBF1, CD8A, CCR1, CUBN, FAM222A, BPIFB2, STS, HDAC9, ADRB3, SFRP2, RGPD5, RPH3AL, GREM1, INA, NPY, TAS2R13, CASP1, CCND1, FLI1, CLEC4C, MBTD1, TBX19, SRI, CDX2, MEP1A, BCAN, KCNE3, HPX, POU4F2, EIF5A2, PGLYRP3, PLGLB2, SIX6, KRT4, TAL2, POU4F1, KCNQ1, CEBPG, RASGRP3, CCDC181, TNFRSF10D, LIME1
Column: emmm0003-0726.nxml--Related_gene; emmm0003-0726-SD10.xls-86_CpG-classifier-SYMBOL
Caption: class 4 homeobox 1 (POU4F1) and interleukin 1, alpha and beta (IL1A and IL1B) (**Table 1**)  The 86 key CpGs that characterize the 6 methylation-based clustersSLC2A10FUT5C1orf64GPLD1FLJ25410PLA2G2ARPH3ALIL23ATFF1SPP2MGC35308SIX6FLJ35725SCOCPOU4F1TLX3TAS2R13CD8AMBTD1FAM57BHDAC9PRKCB1RGPD5TNFRSF1BCUBNP2RX7PODNDNAH5PGLYRP3CLEC4CDNM3TNS1TNFSF18BCANFOXG1BTBX19C12orf34RIGFLJ30934TAL2FLJ31951EIF5A2STON2SFRP2DOC1ADRB3PTPROSRICCND1KCNE3STSKCNQ1NPYMEP1ABPIL1RASGRP3CEBPGCASP1FLI1CCR1ZNF445TNFRSF10DPOU4F2PLGLB2INACDX2C3orf32EBFIL1ALIME1GREM1HPXSPDEFC1orf114KRT4IL1B

Genes (1899): UGT2B17, MPO, C5AR1, SCN4A, AHSP, CLPB, IFNA16, STK38, HLA-DQB1, TAAR8, TMEM92, FTMT, APOC3, PLSCR1, TNFSF18, KRTAP9-4, RFLNA, ARHGEF4, TACC2, IFNA4, TMEM207, MAOA, CEMIP, TNR, CXCL17, PAX4, PPBP, HTR1D, SOX30, APLNR, CAPN9, MUC5B, CLDN8, ZNF75A, LCT, DNAJC4, CYP21A2, CYSLTR2, HBG1, RNASE3, PRODH2, EDA2R, RASSF5, MESP1, TNP2, TSC2, CXCR5, FUNDC2, MBTD1, LRRFIP1, ZNF77, MS4A3, SLC2A9, SEC61A2, PCP4, ADGRG5, LRTM1, SLC5A4, PHEX, CEACAM19, H2AC1, OLFM1, SSX3, DRC7, CCR7, TMEM116, SRC, PRR5, TAAR1, RTP3, TGIF2LY, SIGLEC12, PADI4, ATP4A, FGF23, CAPG, KRT19, FRMD4A, PRDM7, SYP, CRP, LPAR5, GH1, PYHIN1, PROKR1, GH2, CASK, CACHD1, VTCN1, FABP1, MOSPD2, MGST2, FCN2, TGM6, ARHGAP32, ZIM2, VOPP1, MSR1, OSM, MSX1, TAS2R13, RNASE2, FCRL4, AKAP14, PXMP2, FCER1A, ASGR1, DDC, NEUROD6, KLK11, CSAG2, SLC39A12, LCP2, L2HGDH, GIP, GP2, DPPA3, FXYD7, NOXA1, ZBTB7B, EMCN, CYFIP2, SLC44A4, DDX4, CLC, PLXNA3, CYP2C19, IFNG, GPSM1, TBC1D3, CD28, PLTP, CABS1, SNAPIN, LTB4R, TAAR6, PPP1R3A, MORF4L1, MS4A4A, TRIM14, HOXD4, DEGS1, PIK3CD, GRK1, MMP26, OR1G1, NMUR2, CDKL5, GAGE4, DBH, SLC8A1, NLRP7, GNLY, SPATS1, CRYBA4, KIF3B, GIMAP7, SPRR3, KCNH5, ANXA9, CPA2, SLC3A1, CALN1, OPCML, CPA3, HSFX1, AVIL, NTNG2, SLC51A, HDAC8, MTCP1, JAML, ZBED2, CDIPT, IGLL1, RBP3, CIMAP1A, ROBO4, GCNT3, CFP, TCN1, ELF5, FGL1, AFF3, ADAM11, HOXA10, CASP1, TSHB, ATMIN, NPSR1, TRIM69, SPRR1B, PIEZO2, BPIFB3, DLC1, LUC7L, FAM131A, VCY, ZNF572, GBP4, SPN, SSR4, GOLGA8A, PCMTD1, GABRA6, PRR15L, GALNTL5, PGK1, UGT1A10, GPR160, FCGR1A, MAGEL2, KRT34, C19orf33, NUSAP1, SLA, GZMK, CCL4L2, OR1E2, ATAD3C, KCNJ4, XDH, CPA1, B3GALT5, FUT3, NCKAP1L, SPATA3, CD37, MMP20, SPRR2E, RNF217, GNL3L, H1-7, DYSF, SLC9C2, KRTAP20-1, KCNQ1, PKHD1, SLC52A3, NXF3, HLA-DOB, ACTL8, SULT1A2, EGF, PNMT, KLK6, ATP2A1, GSTA3, SSX7, CCND1, BICDL1, SH3KBP1, OLAH, XBP1, HRH2, CCL4, MPP1, CYP11A1, FCGR3A, KIR3DL1, RTP1, CYP3A43, XK, FCGBP, LRG1, SELENBP1, CPO, TBC1D10C, AGXT2, SNRPN, FKBP9, HECW1, ATP8B1, CD300LF, CNR2, HCAR3, S100P, LEFTY1, TNP1, DENND2D, CYP2C9, HSD17B3, PLA2G4E, UTS2B, TATDN1, NEU4, ASCL2, KRTAP22-1, CHRFAM7A, PNLIPRP2, CHFR, UPK2, TIMM10B, SEMG1, NR0B2, SLC10A2, COX6A2, APOA2, TFF1, LYSMD4, BCAS1, REG3G, BMP15, MUC5AC, CST5, OR1A2, ADGRE3, CDH12, OR2W1, SLN, PTK6, BMP4, SCGB2A2, HK2, GPR17, SIGLEC6, SETX, RXFP2, TDRD1, VWCE, GIPR, IFRD1, LPO, MB, SERPINB12, PATE2, SYNDIG1, TMEM40, ZNF445, SERPINB4, MAGEA2B, TTN, DLGAP4, UBE2U, BSCL2, SLC1A6, CPM, BEND2, PLEKHS1, CD3E, CALHM1, CCL18, JAKMIP3, SFN, KRT26, GPR119, PAEP, PPP3R2, PUM2, CHST6, CMKLR2, P2RY10, NOL3, AKR1C2, OPN1MW, ABCC2, FTHL17, PRG2, PNMA5, CA6, SLC22A8, PDYN, CD101, IFT88, LAT, PTPRD, TRIM60, SPATC1L, RGS1, SPRTN, SPATA22, ZNF117, MYH6, DCANP1, NBL1, PLGLB2, LUZP4, CSMD1, OR6A2, MOG, HMGCL, TRMT13, RPS6KA3, NFATC2, GYPA, MAGEB18, KCNJ12, NSA2, SRARP, TDG, STAR, ACOT13, KIF24, TM7SF2, MRGPRX1, IRF7, STXBP2, HYI, SPOCD1, ABRAXAS2, C4BPA, UNC5CL, OPALIN, CES5A, LILRA4, CPN1, IL17A, FAR2, MAPK15, TARBP1, HNF1A, CPS1, PPP1R17, IFNA5, KRT16, ANGPTL6, ACER1, KRT4, ZNF19, ANO7, CHRNA6, ATP4B, JAM2, DEFA6, TM4SF4, CDA, BPIFC, NHLH2, CD79A, MTNR1A, REG1A, PDZK1, PARP9, TGM3, ANPEP, CYSLTR1, MBL2, TPSAB1, MAGEA3, ZNF610, SIRPB1, TSGA13, SHROOM1, MAPK8IP2, CD72, CLOCK, SHANK1, MNX1, HDHD3, ADIPOQ, GFUS, NAPSA, CD1E, SSUH2, GDA, NHP2, MC3R, USP29, S100A9, CDH20, LIF, SLC24A2, PCED1B, CBLN1, CD160, GYS2, SLC26A4, PSMB8, HTATIP2, MAP1LC3A, LDB2, PROKR2, CACNA1G, OLFM4, C5AR2, SLC6A7, C8B, ECM1, DEFB106A, IL17F, CDH18, KRTAP6-2, SEMA4A, CD19, DLK1, FOXH1, CD80, CDSN, UGT1A7, GZMH, PGBD5, DEFB119, ARSF, BCORL1, SMCP, CIMAP1D, ICA1L, DIRAS3, KRTAP21-2, PLAC1, CTSE, PRKG2, SLAMF7, ILDR1, CTAG1B, OR12D3, CRYGN, MRPL43, REG1B, LILRA5, BTC, CLEC12B, SHOC2, CCL3L1, PMEPA1, CHST7, DNTT, ACAP1, CLEC4M, TNFSF8, HSD11B1, TFPI2, RPH3AL, EHF, SYNE2, NEK3, CSAG1, TRPV6, UPRT, PTPRE, KRT13, RAD23A, GNAL, CLEC2A, ATP2B2, GCSAML, BEX3, LIPH, KLK2, SERPINB10, PATE1, DOCK8, FLG, NXT2, MPV17, SKAP1, CD5, FAM181A, ENTPD4, OPHN1, CHRNA2, CORT, NLRP12, SCEL, MYOCD, DNAJB1, ALDH8A1, GPR132, AHSG, HYLS1, FFAR2, TRAF1, MYL11, FNDC5, ADAM21, TOM1L1, CLEC12A, TNFRSF4, THSD4, PRG3, TRPM8, KDELR2, CD226, CDKN2B, SPRR2A, SLC17A1, IFNL1, NPBWR2, GPR87, MTCL1, DEFA5, GRIN2B, A1CF, SIRPD, FPR3, SPATA6L, KCNJ15, DMRTC1, AKR7A3, PTPRO, UBQLN3, PLCB2, FATE1, CCDC198, HNF4A, LRRC15, DNAJB8, PTPA, SMCO4, TIMP4, TAB3, RIT2, DCAF4L2, ABCB1, DPP6, MPP7, NXNL1, GABRA5, THPO, TLR8, NLRP3, S100A14, ZHX3, MT4, SLC17A4, MAP3K14, TLE6, NDUFB11, PLCZ1, TMC6, GNRHR, HBE1, HNF4G, PGC, CATSPER3, S100A12, SACK1A, MMAA, TRAF3IP3, SERPINA10, GALNT13, OR7A5, DPM1, TTR, SRPK3, HLA-DRA, ACTRT1, MYCT1, CFC1, UNKL, AMY1A, SLC22A6, NKG7, EPB41L2, PAPSS1, CHRNA10, UGT1A3, AANAT, CHD2, PDHA1, IL21R, HAVCR2, SPATA31E1, CCL16, HNMT, KATNB1, FANCA, KCNE1, OPN4, GRB7, CCDC27, BRCA2, C8orf34, SCGB1D1, ASGR2, ASCL3, LCN6, KISS1, PFKM, ZBTB32, CXADR, THBS4, DIPK2B, SGCG, LILRA1, KLK15, VSTM1, VNN2, PCDH12, ITGAM, TAL2, CRHBP, PADI3, PRB2, CEACAM8, FURIN, CERS2, CLDN17, C1QC, CXCR3, CACNG5, CD5L, VHL, KCNK17, LCE2D, RPE65, SLC4A4, PPP1R16B, KCND3, KRTAP13-4, REEP6, DCAF4, OR1F1, MYH4, OR8B8, MAGEA1, IL33R, CTAG2, VAMP8, DMBT1, TAP1, EPPIN, LACRT, TOLLIP, TMCO5A, NONO, PRSS55, VANGL1, C3orf22, SEMA6B, NOS3, EPHB1, CABP2, SH3TC1, RNF220, SLC17A2, TMC2, ANXA4, PZP, LCE3D, CSGALNACT1, IPCEF1, SCNN1D, PHLDA2, CIMIP1, SIGLEC5, CD1B, ASB5, TNFSF14, SERPINB7, LYN, FETUB, IFNA1, CDCA3, ASB4, MXRA5, ATP1B4, IFNK, MSH4, RRM2, PTGIS, NIPSNAP1, SCN9A, OLR1, GPR45, CARD8, KRT75, XAGE5, TRIM29, APBA2, KCNJ16, TMEM171, AIM2, NLRP8, DNASE1L3, FAM107B, CCL7, LRRC7, CBFB, CHAC1, SCGB1D2, SPRR4, EFNA3, SELP, KRT73, FUT5, HBB, JCHAIN, MS4A1, RBFA, C1QTNF6, CNTNAP4, KIR3DL3, MUC13, SPATA19, DPPA2, PRPS2, RHD, NLRP9, STAP2, HRH1, MIEF2, KRTAP19-6, BAGE, RBMX2, LAIR2, IL20, MAPK4, SPATA12, STAP1, TMEM129, CD244, LARP1, GARIN3, SIGLEC9, LCE2C, LCK, ATP1A2, GRIP1, GIMAP1, OR5P3, SHROOM3, BPIFA1, DDX43, TAS2R60, BNC2, TEX101, UGT2B28, LMLN, KRT86, APCS, OR2S2, SDCBP2, CYP2B6, IYD, UROC1, RMDN2, IVL, A2ML1, AQP6, CCDC120, KCNK18, CRTAM, ACKR1, REG3A, MAMDC4, SERPINB5, OTUD6A, KLK4, VBP1, MUCL3, SP6, C1QB, GAMT, DNAJB13, CYP27B1, DNM1L, FMR1NB, OR1E1, TGIF2LX, RBMXL2, THRSP, KRABD4, CD6, TMEM74, IFNA17, FBXO6, MKRN3, PAQR4, ZNF385A, APOH, LAD1, ANXA1, INSL6, IMP4, OR2C3, FCMR, ASB16, OR2L13, TRHR, RPP21, RFPL3, C8A, MPZL1, CLDN2, GPR142, WDR13, DST, TRPM5, NPAP1, TUB, TBC1D5, HEPH, MID1IP1, TNNT3, OR7C2, RCN3, SCN2B, PDILT, NBPF15, WAS, PROK1, NLRP2, GPR31, EPB42, BGN, CD69, PSG3, KIR2DL1, HDAC11, MVP, MAPK10, SNX20, PSCA, PSTPIP1, LALBA, APOBEC2, WFDC10B, PAGE5, MYH7, MYT1, BCL10, KRTAP26-1, ANGPT4, GABRE, HHATL, IL2RB, SERPINB3, PRF1, PKP3, PTPRC, DCD, ADGRF4, GRAP2, OR1D2, CYBC1, PI3, CDK3, MYO1C, SEC14L3, NRM, DLG5, NAIF1, BTNL8, TLR1, GJA3, TNFSF13B, SLC37A1, CD3D, SNRPA, CCRL2, IRGC, ADGRG2, FAM20B, GYPE, RECQL5, GJD4, PDE6C, TMC4, TNFRSF25, CD40LG, ITGB7, GIMAP5, C11orf16, ADAMTS8, SPINK7, RAG2, TYR, ZNF541, FUT2, MMP10, MPIG6B, CUEDC1, EFNB1, MPHOSPH9, AMDHD1, DAPK1, NLRP10, GRM4, HCAR2, SERPINA4, ACSL4, TRIM49, GJA10, ABI3, TPO, CNOT6, GRIK4, HLA-DPA1, SERPINA6, UBL4A, PTH1R, KRTAP8-1, RGS13, FSHB, RNF133, NOP53, CCL20, CDH17, FGG, PLCL1, FGA, WDR64, GPR62, UHRF1, KIRREL1, CYTIP, ALOX12B, CRX, KRT25, ANKRD40CL, ARHGEF18, RBBP8NL, TSSK6, SLC22A12, PKD2L1, ADAM7, TPRG1, FAM110B, RAPGEF1, PSG9, VSIG4, IFNA13, PDK3, CST2, ICOS, ATP6V0D2, GPR32, KRTAP19-7, FCRL3, NLRP14, S1PR4, MAGEA2, SIRPB2, SULT2B1, ZNF423, SMPX, PICK1, CPLX4, TLR10, TSHZ3, AZGP1, TMEM200A, CASP14, CD300E, RERG, TNIP3, SSTR5, ACE2, NXPE1, CER1, CEP15, PLG, NEBL, ETS2, KLK12, DEFB118, ABRA, LDB3, SP140, PIK3C2A, HIPK3, RIPOR2, ESR1, PRSS2, CCL11, CCIN, BRCA1, EYA4, ZSCAN4, TM4SF19, GMFG, MYH1, NCF2, SCMH1, BEND7, GPKOW, HOXA3, CDCP1, HTN1, VTN, FOSL1, GPD2, EPB41L1, LIPC, TRPC3, ZNF80, LCE4A, NXF2, HLA-DQB2, GAS2, PPP1R9A, KRT82, NCAN, UGT1A1, PLA2G5, HSCB, BRDT, RAB32, CDH4, IL12RB2, ZNF75D, CCL1, ACMSD, CNGA2, INHBE, PSG2, TMEM268, PLIN1, RPL10, ECH1, CCR6, H1-5, ACP3, STC2, TRIM15, RLN1, RAB25, DMBX1, LILRB4, PRLR, ITGB1BP1, SIGLEC11, RFPL1, STS, MROH7, GPALPP1, BCL2L14, CD300LB, IL5RA, DDX49, FXYD4, NECTIN4, MGMT, CYP3A5, PFKFB1, SYNGR2, SYK, DEFB103A, CNTN4, OR7A17, KIF12, CEACAM7, ABHD11, GPNMB, EPHA1, BATF, CDK14, HPN, STON1, CEP76, ATP6V1G3, CUBN, MPZ, ACSBG1, IL26, PLXNB3, SSC4D, LCP1, WFDC13, DNAJC5B, NDUFA1, PPDPF, CLRN3, SPMIP5, CD300C, SERPINB8, LILRB5, RDH8, CACNG3, MOSPD1, NME8, LAMP3, RAX2, C16orf54, CCL2, TNFRSF10A, TBATA, SOD3, TFE3, LHFPL2, PABPC1, EVL, CARD19, IL18, LYPD2, TSLP, GRM5, ASB10, PAGE1, NFAT5, P2RY13, ANKRD1, MAGEA12, CAMK2A, AGR3, PITX1, CLDN18, CA9, COQ3, RAP2C, FYB1, CDH13, ADORA1, PTPN18, GPR152, RIPK3, CALCB, RWDD2B, CD48, VRTN, SLC4A11, CACNG6, GUCA1C, HSPA2, ELK4, OPRPN, ADORA3, COL9A1, MEFV, CHM, ARL13B, GATA1, MAGEC3, LCE3C, GPR55, FAM217B, MFAP2, GPR12, WNT10B, CCDC68, MS4A2, TSC22D3, SPANXD, MRC1, ITIH2, NAT2, CENPI, GPR171, SSX2, ICAM3, MRGPRX2, H1-3, SELPLG, XCL2, UBE2V2, TEX15, IL22, SLC6A11, COL4A6, ARPP21, LRIT1, SLAMF1, ATP6V1B1, DEFB1, CRCT1, PPP1R16A, GPR18, KRT10, LPCAT2, CAMP, MYOZ3, U2AF1L4, TLR9, CXCR6, SMAD9, KRT33B, ADORA2A, FCRL2, AHR, S100A8, DYRK4, F7, RENBP, SLC2A10, GRM8, C1orf94, KRT6C, CFLAR, ITGAL, TXK, KLRG1, IL17RE, BTNL9, DEFB129, DMTN, MAGEB6, PPEF2, SP3, SIGLEC7, RNF115, CRHR1, CCL8, LMTK1, CCT8L2, PUS7L, RUNX3, OR51E2, CLEC5A, KRT20, RGPD5, PLP1, GPR39, GPR65, MAGEA10, IFNA14, CEBPE, CCDC42, SLC9A6, TCOF1, PTPN7, CIROZ, KLC3, LRMDA, S100A10, SLC5A7, INS, GABRQ, TMPRSS11F, CST9L, GSTP1, EMD, BRWD3, CYLC2, C1QA, CT55, SLCO1C1, PSORS1C2, XAGE3, BRS3, CCR3, PLEK, SLC25A5, CARD11, PRB4, GPR15, IL10RA, PLA2G2E, NDUFAF3, CALML5, APEX2, GDPD3, LGALS14, DYNLT3, CPA5, CCR8, KCNE5, TINAG, PRSS1, CLCN5, PVALB, CD93, ABO, KRTAP19-3, CST7, HBG2, TFPI, CSNK1A1L, GPR141, ZFR, TMC8, EPDR1, RBM18, SLC22A9, GUCY1A1, TRDN, SAGE1, TCP11, OR5V1, CRB1, SRPX, ZNF300, CRNN, COL17A1, RAB8A, HSBP1, KANK4, STEEP1, BCAP31, SPTBN2, DAO, NUP210, NR5A2, ADRA1B, HFM1, CLEC4D, ACTRT2, OR2K2, POLR3C, KRT77, EGFL7, GDF2, CSN1S1, ATF5, SPACA1, SCP2D1, ARHGAP15, GGTLC1, KCNK16, EFCAB3, OR1N1, SLC13A1, ZBTB16, PSG6, LCE2B, KMO, PIK3R5, WDR44, KRT76, ABCB4, CLCA1, FAM78A, IRF8, PDPK1, TAMALIN, CYP3A4, PGLYRP3, ELOF1, MUC4, BNC1, CNGA1, COX7B2, ATP10A, TAS2R9, PITPNM2, AK8, CARD14, OR3A3, BUB3, OR5I1, SPATC1, DEFA3, OR2H1, UXT, LILRB2, MCF2L, ZNHIT6, NLRP5, CX3CR1, FOLH1, FERMT3, CYP11B1, RAB24, TRMT2B, BIN2, ELK1, IFNW1, DQX1, CST1, CCL3L3, OTUD7A, TRIM31, MGAT4A, CELF2, ASIC4, CPA6, PSG1, PLPP7, TAS2R1, C5, BMP10, ZNF683, KRT24, CKM, CAPN12, TPM3, TLX1, GLIS3, FAM135B, COL9A3, ASB12, LYVE1, SEMA3B, KCNA10, IL2, KRTAP21-1, GML, TMEM52B, ODF2, PTPRCAP, PRH2, ZMYM3, LYLDT1, CSF3R, GPR174, KRTAP19-2, TNNI2, FGF16, STON2, CLPS, SYCP2, GSPT2, BPI, GRIK5, CLCN4, MYL1, BPIFA3, SLC7A2, KCNAB2, OPN1LW, BTNL2, CSF2, TRPM1, SCML4, CCDC80, PLCE1, MEP1A, FXYD2, MCM5, CCDC63, PRKD3, CSH1, SPINK5, CERS3, SEMG2, KRT1, ZDHHC16, CTSG, JADE3, KCNIP1, SPI1, PNLIPRP1, KRTAP6-1, PPEF1, CASQ2, MAGEC2, TRIM40, EBP, RPL36A, RBM24, LILRA2, SLC7A7, SRI, IFNA21, SLC24A5, KAT6B, DAPP1, MBP, CHST12, HAT1, EBPL, PCBP3, A4GALT, GALR3, MAK, PXT1, SLC9A7, RS1, AQP7, TIGIT, CDH26, CASP10, IL20RA, CUZD1, MIXL1, BCL2, PCDHGC5, SERPINA1, GYPB, NPVF, RAG1, PKN1, SPP2, AMH, OR3A1, LAMC2, RIMBP2, IL2RA, HSPB9, CES1, EDNRB, MORC1, MARCO, PTPN6, SPDEF, MMP24, PTH, CLDN14, CCDC102B, TTLL6, MMP13, TEX264, MAS1L, RFFL, MFRP, PARVG, PNLIP, GLP2R, SLC14A1, EVI5, POLA1, PLA2G1B, ZSCAN21, OR5P2, C1orf116, ACR, NUMA1, GLT1D1, IL21, ZFHX3, GRAP, FUT7, GGTLC2, CNR1, WNT8A, AR, FGF6, IQCF1, RTN4IP1, GREB1, P2RX1, EDAR, XRCC2, LCE5A, TECTA, KCNK10, ZP4, ARHGAP6, MYEOV, TSPAN18, FGD2, MAG, SYNE3, SPRR1A, CSAG3, CD53, OR1A1, OTUD5, CD163, CCKAR, MRPL54, C6, SRRM2, CYP11B2, VNN1, FCRL5, CST4, ARHGAP4, TCF21, CDX4, KCNJ1, CCL15, OR2A4, SFTPC, MMRN1, F11, CPA4, KRT2, CCL5, KLHL6, CD1C, TDRD9, TRPM6, DIO1, ACP4, CD99L2, FFAR3, ASPA, OR51B4, HBD, TBR1, MID2, CLEC4C, KRTAP13-1, FCGR3B, CLEC7A, NGFR, MS4A6A, IFNA8, CRYBB1, MYH2, TAS2R38, PREX1, PROZ, ITK, IL22RA2, TREML2, RASGRP3, IL36G, KRTAP15-1, TIPE2, OSGIN1, CMTM8, RGS5, APOBEC4, NTF3, AMBP, LAIR1, ACY1, MAPK13, PSG5, EVI2B, PDHX, NAT1, FOXL1, TNFSF11, HAO1, CTRB1, CNGB1, LAPTM5, SLC6A18, PFDN2, PNOC, HSPA12B, ZNF185, SERPINB2, PABPC5, CYP1A2, RPGR, ADGRG3, RB1, ESRRB, CPNE6, CFB, SDR9C7, FAM50A, CD247, AQP12A, APOC2, TBXAS1, DOK2, SLC35C1, CDC45, CXCL9, SCGB2A1, USP6, HSD3B1, TIMM17B, CLEC2D, PLA2G2A, PLN, HLA-DRB5, PRAMEF2, TEX13B, CHRNB3, GARIN4, PPP2R2B, BOK, GPLD1, LPAR4, MRGPRX4, KRTAP19-5, DEFB105A, CXCL5, KRT78, GJB6, FCN1, C6orf118, CFAP45, UTS2R, LST1, MAS1, FPR1, F10, RGS14, XCL1, IGSF11, SCOC, DNAH5, XKRX, LAT2, OR10A5, RETNLB, SLC36A3, OAS1, MXI1, MIOX, KLK9, MYOT, PRAMEF1, DDR1, CD86, CACNG2, CDH24, SLC22A2, H2BC12, ALOX5AP, MRPL30, DHX57, OR7C1, LTBP4, TSPAN32, RCAN2, PIGH, THRB, RUNX1, ALDOB, TNFRSF9, IGSF10, SYT3, UTS2, CASP8, CYP2F1, CD1D, SPRR2D, MYBPC2, IFNL3, PMP2, SFT2D3, MAGEA6, TTC13, CFAP107, VN1R2, ITM2A, FOXI1, NAP1L2, ZNF366, TBC1D21, SASH3, PROM2, CRYGC, TTLL11, USP11, CTSW, LMO3, APBA3, STRC, CD79B, GALNT7, PRND, CCL13, TRIM43, IL37, NR2E3, BTN1A1, IL18RAP, KIR3DL2, CLDN16, CBFA2T3, GAL, SCN7A, CMKLR1, KRT84, OR2V2, ABCA8, FMO3, PAPSS2, CD33, DEFA1, CRYAA, SLC25A14, SHOC1, IQCF2, ANK1, EVI2A, CEACAM5, KCNJ11, TBC1D3C, TNF, MUC15, LYZL6, ADCY10, KLK3, TAAR2, MST1R, KRTAP10-8, EPN3, UBD, SPACA3, ABCG5, MTM1, ANP32D, MTMR1, ODAM, MC2R, KYNU, PLXNA4, LTA, WFDC12, WDR24, TGM4, OR10J1, PDCD1LG2, RAI2, LCN15, CABP5, ALDH1A3, BLK, PRUNE2, ELOVL3, GTSF1, CNGA3, FAM47B, PHKA1, IKZF1, ZNF449, HRG, FCGR2A, LY9, KRTAP13-3, MUC17, ATP2B3, SNTB1, SLC5A12, HSPB8, LSP1, SYN3, S100A1, ST6GALNAC6, ZNF536, TNFRSF18, RGS9, ABCC9, ST6GALNAC1, ARSB, SEMA4G, NIBAN1, OR12D2, BST2
Column: emmm0003-0726-SD3.xls-HYPO-SYMBOL
Caption: and a ‘validation set’ of 125 samples (8 normal and 117 IDCs; Fig 1A; **Tables SI, SII and SXV**)

Genes (17): PITX1, TMC6, TFF1, DAPK1, AMBP, RRM2, S100P, CYTIP, LCP1, DENND2D, DAPP1, KYNU, AIM2, KMO, SLC2A10, EVI2B, ARHGAP15
Column: emmm0003-0726-SD17.xls-Feuil1-Unnamed_1
Caption: and a ‘validation set’ of 125 samples (8 normal and 117 IDCs; Fig 1A; **Tables SI, SII and SXV**)

Genes (63): GSTM2, ZNF677, CHST3, FSTL1, CHODL, TCL1A, FOLR1, FGF2, EXTL1, TRH, SCN2B, KRT16, CCDC8, RSPH9, ZNF540, ZNF667, APCDD1, TF, NDRG2, GYPC, ZNF502, PLCD1, NCALD, KLHL21, PLAT, SOX10, EFS, C1S, RGN, SPMIP8, NME5, TNFRSF1B, PDLIM4, SCRG1, ZNF132, FBXL22, APOBEC3C, LIMS3, TNFRSF10D, ZNF662, DOK5, PLEKHA4, CKMT2, SOSTDC1, ENPP2, CXCL2, GRB10, ME3, DDR2, HOXA4, FBXO2, PHYHD1, ETS1, TAGLN, TRIM29, EFEMP2, LEFTY2, CBR1, SOX17, CD40, ZNF471, COX7A1, MIA
Column: emmm0003-0726-SD17.xls-Feuil1-Unnamed_3
Caption: and a ‘validation set’ of 125 samples (8 normal and 117 IDCs; Fig 1A; **Tables SI, SII and SXV**)

Genes (55): PCED1B, IL2RB, DOCK8, DOK2, TMC8, AIM2, FAM78A, CD79B, RRM2, SELPLG, ITGAL, DAPK1, VNN2, STAP1, CD101, LCP2, LCP1, SP140, CARD8, KYNU, TNFSF8, IL18BP, IL2RA, CD6, NCKAP1L, CYTIP, EVI2B, CD37, BIN2, ARHGAP15, TRAF1, GBP4, TRAF3IP3, GPR183, ACAP1, CD160, CXCR6, DENND2D, CLEC2D, CST7, GPR171, TMEM171, BST2, KMO, NCF2, TIPE2, HCLS1, PITX1, PSMB8, TBC1D10C, LCK, FERMT3, ICAM3, PTPN22, PTPRCAP
Column: emmm0003-0726-SD17.xls-Feuil1-Unnamed_5
Caption: and a ‘validation set’ of 125 samples (8 normal and 117 IDCs; Fig 1A; **Tables SI, SII and SXV**)

Genes (62): PHYHD1, SCN2B, SOX17, LEFTY2, EXTL1, CHST3, NCALD, CHODL, DDR2, CKMT2, PER3, SCARA3, ZNF280B, LIMS3, EFS, SLC16A4, PLEKHA4, PDLIM4, HEXIM1, CSTA, TGFB3, BTBD6, PLXNB1, COX7A1, SLC4A11, NDRG2, PLAT, FOLR1, GSTP1, APCDD1, SCRG1, ENPP2, TRAK1, SOX10, ZNF540, CBLC, CAP2, FSTL1, ZNF48, NME5, FBXO17, CCDC8, FBXL22, L3MBTL4, ACTA2, CX3CL1, TRIM29, FBXO2, TRH, ZNF677, GSTM2, EFEMP2, RIMS3, ACOX2, PHLDB1, ULK2, PHLDA1, KLHL21, FGF11, H1-1, NCOR2, ZNF662
Column: emmm0003-0726-SD17.xls-Feuil1-Unnamed_7
Caption: and a ‘validation set’ of 125 samples (8 normal and 117 IDCs; Fig 1A; **Tables SI, SII and SXV**)

Genes (31): HLA-DOB, GAL, CCL5, A2ML1, PTPN22, LY75, TMED6, CYTIP, TMEM71, CEBPG, IL12RB2, ADA, SP140, RAD23A, SYK, TLR1, DAPP1, CST7, TMC6, TNFSF8, RRM2, UHRF1, PSMB8, GPR132, ZNF572, TLR9, SELPLG, PITX1, GBP4, LAIR1, IL21R
Column: emmm0003-0726-SD17.xls-Feuil1-Unnamed_9
Caption: and a ‘validation set’ of 125 samples (8 normal and 117 IDCs; Fig 1A; **Tables SI, SII and SXV**)

Genes (13): TFF3, PLEKHA4, PHYHD1, RIN2, TMED6, CHST3, ACOX2, CCDC8, COX7A1, PER3, CROT, PHLDB1, LEFTY2
Column: emmm0003-0726-SD17.xls-Feuil1-Unnamed_11
Caption: and a ‘validation set’ of 125 samples (8 normal and 117 IDCs; Fig 1A; **Tables SI, SII and SXV**)

Genes (32): AGR2, DNAH5, RPH3AL, MLPH, CCND1, DDX49, SPDEF, GRB7, SLC44A4, DDR1, IL20, IFT88, PRLR, SLC2A10, MAGEA10, HPX, PREX1, XBP1, AIM2, TFF1, SYNC, KRT8, KRT19, TOB1, IL20RA, DENND2D, SRARP, PPP1R9A, XK, PRR15L, SYCP2, L2HGDH
Column: emmm0003-0726-SD17.xls-Feuil1-Unnamed_13
Caption: and a ‘validation set’ of 125 samples (8 normal and 117 IDCs; Fig 1A; **Tables SI, SII and SXV**)

Genes (90): LY86, ETS1, TRDMT1, PHLDB1, KCNC4, KRT16, EFEMP2, MGAT1, DSC3, AQP5, RGN, LIMS3, ZNF471, CKMT2, KIT, TNFRSF1B, CSTA, ENPP2, TCL1A, IL32, APOBEC3C, SH2D3C, LRRC34, BANK1, PSAT1, SCN2B, CPNE8, GCSAM, ZNF280B, CEBPG, PYCARD, ZNF667, DDR2, HOXB8, CHODL, ACTA2, FSTL1, SPOCK2, GRB10, CHI3L1, PTPN7, TRIM17, COX7A1, FOLR1, HENMT1, H1-1, TAGLN, RARRES1, PLEKHA4, EXTL1, FGF2, SOSTDC1, ZNF132, CXCL2, CRYAB, EFEMP1, PLCD1, PHLDA1, APCDD1, SLC49A3, TRAF1, RBP1, CXCR2, LY75, HOXA9, COL16A1, SLAMF8, CLIP4, LEFTY2, IFFO1, SLC4A11, PDLIM4, NDRG2, PXDC1, GSTP1, SFRP1, TNFRSF10D, RUNX3, GPM6B, ID4, ALOX12, GSTM2, ZNF285, CRABP1, SOX17, ZNF540, IRAK3, CARTPT, TF, C1S
Column: emmm0003-0726-SD17.xls-Feuil1-Unnamed_15
Caption: and a ‘validation set’ of 125 samples (8 normal and 117 IDCs; Fig 1A; **Tables SI, SII and SXV**)

Genes (26): KRT19, PRLR, THPO, STC2, PREX1, PRR15L, RPH3AL, RIPK3, IL20, HPX, TOB1, KIF12, CCND1, STON2, LCP1, MUC1, DENND2D, SLC44A4, ATP8B1, SLC2A10, THRSP, SRI, TFF1, C5AR2, SPDEF, SRARP
Column: emmm0003-0726-SD17.xls-Feuil1-Unnamed_17
Caption: and a ‘validation set’ of 125 samples (8 normal and 117 IDCs; Fig 1A; **Tables SI, SII and SXV**)

Genes (89): CX3CL1, SOX17, CKMT2, KIT, SOSTDC1, RBP1, BTG3, ZNF354C, GSTP1, MIA, TCL1A, CHODL, DOCK2, CHST3, KCNC4, PPP1R14C, ACVR1, GRB10, GJB5, LEFTY2, C1S, FBXL22, ZNF502, RUNX3, HOXA4, FGF2, RLBP1, FAM107A, DOK5, PLEKHA4, GCSAM, CBX2, CRYAB, B3GNT5, TANK, SOX10, TRIM29, CARD9, GYPC, DDR2, AQP5, SFRP1, LIMS3, DMRT1, MALL, CTLA4, APCDD1, ZNF662, CXCR2, ZNF280B, EN1, ENPP2, ACTA2, FAM89A, HOXB4, H1-1, KRT16, CD40, EXTL1, FBXO17, LGALS3BP, PHLDA1, TRDMT1, SLAMF8, COX7A1, ETS1, RIMS3, SLC43A3, FOLR1, TMEM71, CLIP4, EFS, FSTL1, GPM6B, CPNE8, PXDC1, IFFO1, ARAP3, ID4, ZNF540, TRH, ZNF677, SLC6A15, TRIM38, CASP10, L3MBTL4, SLC4A11, DSC3, CCDC8
Column: emmm0003-0726-SD17.xls-Feuil1-Unnamed_19
Caption: and a ‘validation set’ of 125 samples (8 normal and 117 IDCs; Fig 1A; **Tables SI, SII and SXV**)

Paper: PMC3377115 (part 1 of 3)
